Source: Rummagene, which extracts columns of genes from supplementary tables. Genes are given as human symbols even where the study used another organism, and not in the table's order.

Genes (17): IL2RA TNFSF13B TNFSF4 TNFRSF13B TNFRSF9 TNFRSF8 STING1 CD48 TNFSF9 CD27 TNFSF13 BTLA TNFRSF4 LTA KLRC1 VSIR TNFRSF17
Column: Table_4.docx-0-Gene_symbol
Caption: Click here for additional data file

Genes (10): IL10 CD86 NT5E TIGIT CD160 CTLA4 VSIR STING1 TNFSF13B CD40LG
Column: Table_3.docx-0-Gene_symbol
Caption: Click here for additional data file

Paper: PMC8761744
